Paper: PMC8040893
Source: Rummagene, which extracts columns of genes from supplementary tables. Genes are given as human symbols even where the study used another organism, and not in the table's order.

Column: jcav12p2975.nxml--Gene
Caption: (91.5%) before the commencement of treatment. At least 1 mutation was detected in 41 (6**2**)  Gene mutation statusSF3B1SRSF2U2AF1DNMT3AIDH1IDH2TET2EZH2ASXL1RUNX1ETV6JAK2TP53NRASCBL
Genes (15): RUNX1, IDH2, JAK2, U2AF1, IDH1, SRSF2, ASXL1, DNMT3A, NRAS, TP53, EZH2, ETV6, TET2, SF3B1, CBL
